Paper: PMC8602794
Source: Rummagene, which extracts columns of genes from supplementary tables. Genes are given as human symbols even where the study used another organism, and not in the table's order.

Column: datasheet1.docx-1-Gene; datasheet1.docx-2-Unnamed_0
Caption: Click here for additional data file
Genes (47): SLC22A7, ABCC1, AKR1C3, SULT1E1, SLC51A, HSD17B14, COMT, SLC22A11, HSD3B2, CYP19A1, CYP1A1, CYP1B1, ABCG2, SLCO3A1, SLCO4A1, GSTP1, UGT2B7, SLC22A8, CYP3A5, NQO1, NQO2, SLCO1A2, SULT2B1, SLC22A6, SLCO4C1, SLC10A6, ESR2, SULT1A1, ESR1, SLCO1C1, ABCC11, HSD17B1, SLC22A9, STS, SLCO1B1, HSD17B2, SLC51B, ABCC4, SLCO2B1, HSD17B4, HSD3B1, SULT2A1, SLCO1B3, CYP1A2, HSD17B8, HSD17B10, CYP3A7
